Paper: PMC7850495
Source: Rummagene, which extracts columns of genes from supplementary tables. Genes are given as human symbols even where the study used another organism, and not in the table's order.

Column: pone.0246356.s002.docx-0-Marker
Caption: two markers from Salipante et al.’s study [16] were added, resulting in 23 markers (**S2 Table**)  Twenty-three microsatellite markers.(DOCX)  Click here for additional data file
Genes (19): ACVR2A ADTRP BEX5 CADM1 CRK FOXP1 KIT MTMR11 MTR MYLK PUS3 REEP5 RFX1 RIOX1 RNF19B RNF43 TGFBR2 TP53 USF3

Column: pone.0246356.s001.docx-0-ACVR1B
Caption: including 40 genes associated with the WNT, p53, RTK-RAS, TGF-β, and PI3K pathways [13] (**S1 Table**)  List of genes.(DOCX)  Click here for additional data file
Genes (16): ACVR2A ALK AMER1 APC ARID1A ATM AXIN2 BRAF BRCA1 BRCA2 CTNNB1 DKK1 DKK2 DKK3 DKK4 EGFR

Column: pone.0246356.s001.docx-0-ERBB2
Caption: including 40 genes associated with the WNT, p53, RTK-RAS, TGF-β, and PI3K pathways [13] (**S1 Table**)  List of genes.(DOCX)  Click here for additional data file
Genes (16): ERBB3 ERBB4 FBXW7 FZD10 HRAS IDH1 IDH2 IGF1R IGF2 IRS2 KIT KRAS LRP5 MTOR MYC MYCN

Column: pone.0246356.s001.docx-0-NRAS
Caption: including 40 genes associated with the WNT, p53, RTK-RAS, TGF-β, and PI3K pathways [13] (**S1 Table**)  List of genes.(DOCX)  Click here for additional data file
Genes (15): PDGFRA PIK3CA PIK3R1 PTEN RNF43 SETDB1 SMAD2 SMAD3 SMAD4 SOX9 SRC TCF7L2 TGFBR1 TGFBR2 TP53
